Paper: PMC4177372 (part 3 of 4)
Source: Rummagene, which extracts columns of genes from supplementary tables. Genes are given as human symbols even where the study used another organism, and not in the table's order.

Column: 1868-7083-6-18-S4.xlsx-S_3-Unnamed_3
Caption: the DMRs between the PC and PN samples. When the gene-associated DMRs were considered, 5,3**4**  Additional file 4: Table S3PC-related hypermethylated genes that lack CGIs in their promoters  Click here for file
Genes (1806): A4GALT, AADAT, AANAT, AAR2, ABAT, ABCA12, ABCC12, ABCC5, ABCD1, ABHD1, ABI1, ACAA2, ACAN, ACE2, ACER2, ACOT11, ACOX1, ACSBG2, ACSL1, ACSL5, ACTL6B, ACTL7B, ACTMAP, ACVR1C, ADA2, ADAM11, ADAM9, ADAMTS1, ADAMTS18, ADAMTSL2, ADAP2, ADCY10, ADGRE3, ADGRF3, ADGRL3, ADHFE1, ADSL, AFAP1L1, AGPAT4, AGR2, AGRP, AGXT, AHCY, AHCYL2, AHDC1, AHSP, AIF1L, AIFM1, AIFM2, AKAP5, AKR1C1, AKR1E2, ALOX5AP, ALYREF, AMPD1, AMPD2, AMPD3, ANAPC7, ANGPT2, ANGPTL7, ANK3, ANKH, ANKRD1, ANKRD13A, ANKRD17, ANKRD26, ANKRD46, ANKS1A, ANKS1B, ANKZF1, ANO2, AP1S3, AP2A1, APBA2, APLNR, APOC3, APOOL, APP, APPL1, APTX, AQP1, AQP11, AQP3, AQP4, ARHGAP10, ARHGAP15, ARHGAP4, ARHGAP42, ARHGAP45, ARHGAP9, ARHGEF16, ARHGEF26, ARHGEF28, ARHGEF7, ARHGEF9, ARL11, ARL2BP, ARMC5, ARMH1, ARMH3, ARPC1B, ARPC3, ARPP19, ARRDC1, ARSA, ARSF, ARVCF, ASAH1, ASH2L, ASL, ATF5, ATG10, ATMIN, ATN1, ATOH1, ATP13A1, ATP1B2, ATP2C2, ATP6V0A4, ATP6V0C, ATP6V0D1, ATP6V0D2, ATP6V1H, ATRNL1, ATXN7, AUH, AUP1, AVPR2, B3GNT4, B4GALT2, BAG2, BAZ1A, BBC3, BBS2, BCAR1, BCL2L13, BCL6, BCL7B, BCLAF3, BEND7, BEST2, BEST3, BEX1, BGLAP, BIVM-ERCC5, BLCAP, BLOC1S2, BLTP3A, BMP10, BMP15, BMP3, BMP5, BNIP5, BORCS5, BPI, BPIFB2, BRD3OS, BRD4, BRI3BP, BRINP3, BSN, BSX, BTBD16, BTBD9, BTK, BTN1A1, BTNL2, BTNL3, C10orf67, C10orf90, C11orf21, C11orf87, C12orf71, C17orf75, C17orf78, C19orf44, C1QB, C1QL4, C1QTNF3, C1QTNF4, C1QTNF7, C1RL, C1S, C1orf115, C1orf198, C1orf210, C1orf50, C20orf204, C2CD4B, C2orf78, C3orf49, C8orf48, C9orf40, C9orf57, CA6, CAAP1, CABYR, CACNB2, CACNG2, CACNG7, CACYBP, CAMK1G, CAMK2D, CAP1, CAPN5, CARD8, CASP2, CASS4, CAT, CATSPER2, CATSPER3, CATSPERZ, CAVIN1, CBFB, CBX2, CCBE1, CCDC102A, CCDC110, CCDC117, CCDC13, CCDC177, CCDC198, CCDC33, CCDC57, CCDC62, CCDC63, CCDC88A, CCDC92, CCDC93, CCHCR1, CCL5, CCL8, CCN5, CCNJL, CCNL2, CCR5, CCSER1, CCT5, CD163L1, CD1B, CD2, CD28, CD300A, CD40LG, CD70, CD79A, CDC16, CDC20, CDC50A, CDC73, CDCA2, CDH10, CDH11, CDH12, CDH26, CDH9, CDK20, CDS2, CDSN, CDYL2, CEACAM16, CEACAM20, CELF3, CENPT, CEP41, CEP68, CERKL, CERS5, CETP, CFAP157, CFAP20, CFAP251, CFAP300, CFAP58, CFAP92, CGA, CGREF1, CHAF1B, CHCT1, CHFR, CHIT1, CHMP2A, CHN2, CHP2, CHRNA2, CHRNA3, CHRNA4, CHRNA6, CHST8, CIMIP6, CITED1, CITED4, CKAP2L, CLDN14, CLDN16, CLDN17, CLDN20, CLDN3, CLEC10A, CLEC1B, CLEC2L, CLIC4, CLIP1, CLTA, CLUL1, CMTM6, CNDP2, CNGA1, CNIH3, CNPY3, CNTN1, CNTN2, COG4, COL11A1, COL12A1, COL15A1, COL16A1, COL22A1, COL4A3, COL9A1, COL9A3, COLEC11, COMMD1, COMTD1, CORO1B, CORO2B, COX15, COX5A, CPS1, CPVL, CPXM1, CRABP1, CRACR2A, CREB5, CREM, CRIPTO, CRLF3, CRMP1, CRYBB3, CRYBG2, CSF2RB, CSMD2, CSMD3, CSN3, CSNK1E, CSNK2A3, CSRP1, CST1, CTIF, CTNND1, CTRC, CTRL, CTSE, CTSS, CTXN2, CTXN3, CUL2, CUX2, CUZD1, CWF19L1, CWF19L2, CX3CR1, CXCR3, CXXC1, CXXC5, CXorf65, CYFIP2, CYP20A1, CYP2A13, CYP2W1, CYP4F8, CYRIB, DAB2, DACH2, DACT1, DAO, DAP, DBNL, DBX1, DBX2, DCAF7, DCC, DCDC2, DCTN1, DDHD2, DDIT4L, DDX19A, DDX19B, DDX3Y, DEFB1, DENND1A, DENND1C, DENND2A, DENND4A, DENND6A, DGAT2L6, DGKB, DGKD, DGKG, DGKI, DHRS11, DHRS9, DHX33, DLG1, DLGAP1, DLGAP2, DLL3, DLX4, DLX5, DMBT1, DMD, DMRT2, DMRT3, DNAAF19, DNAAF9, DNAI2, DNAI3, DNAJA1, DNAJA3, DNAJB8, DNAJC12, DNAL4, DNMT3B, DNTTIP2, DOC2A, DOK1, DPPA3, DPT, DPYSL3, DRC2, DRC9, DRG2, DUS1L, DUSP10, DUSP22, DUXA, DYNC2LI1, E2F5, EBF4, ECI1, ECRG4, EDA2R, EDARADD, EDEM3, EEF1AKMT3, EEIG2, EFHC1, EFHD1, EGFR, EHBP1, EHD4, EID2B, EIF2B5, EIF3D, EIF3G, EIF4EBP3, EIF4G1, EIF5A2, ELAPOR1, ELAVL2, ELAVL4, ELFN1, ELMO1, ELN, ELOC, EMC4, ENDOU, ENKUR, ENOX1, ENPP2, ENTREP1, EPB41L2, EPC1, EPSTI1, ERBB2, ERC1, ERCC6, EREG, ERH, ERI2, ERLN, ERO1A, ESRRG, ESYT2, ETFB, ETFBKMT, ETNK2, ETV2, ETV3, EVL, EVX1, EXOC3, EXOC4, EYA1, EYA2, EYA3, F12, F2R, FAAH2, FABP2, FAM107A, FAM110C, FAM110D, FAM117B, FAM124B, FAM135A, FAM13B, FAM167B, FAM178B, FAM180A, FAM184A, FAM187B, FAM193B, FAM209A, FAM20A, FAM20B, FAM234A, FAM241A, FAM32A, FAM43A, FAM81A, FASTKD4, FBP1, FBXL2, FBXL7, FBXO21, FBXO27, FBXO32, FBXO6, FCER2, FCGBP, FCRL6, FCRLA, FER1L6, FERD3L, FERMT1, FGF1, FGF10, FGF12, FGFR4, FGR, FIS1, FLII, FLNC, FLYWCH2, FMN1, FMO5, FOXF2, FOXRED2, FPGS, FREM1, FRMD3, FRMD5, FRMPD2, FSTL1, FXYD4, FYB1, GAA, GABRA1, GABRB1, GABRB2, GABRB3, GABRD, GABRG2, GADL1, GARIN1B, GARIN5B, GBP5, GCG, GCM1, GDF15, GDF3, GDF5, GDF9, GFI1B, GFM2, GFRA4, GGT1, GHRL, GID4, GIGYF2, GINM1, GJB2, GJD3, GJD4, GK3, GLB1L2, GLDC, GLG1, GLO1, GLOD4, GLT6D1, GLT8D1, GLT8D2, GLYCTK, GMEB1, GMPR, GNAL, GNAO1, GNB4, GNB5, GNG8, GNGT2, GNPDA1, GOLPH3, GP6, GPHB5, GPNMB, GPR135, GPR157, GPR160, GPR68, GPR82, GPRASP3, GRAMD2B, GRB10, GREB1, GREM2, GRID2, GRIK4, GRIN2B, GRM1, GRM3, GRM4, GRM8, GRPR, GSDMA, GSDME, GSTO2, GTF2B, GUCD1, GYS2, H2BC14, H2BC3, H3C1, H4C2, HABP4, HACD4, HADHA, HAMP, HAPLN2, HAS3, HBS1L, HDAC6, HDC, HDLBP, HECA, HECTD2, HEPHL1, HERC3, HES3, HEYL, HHIPL2, HIF3A, HIGD1B, HIPK4, HLA-DOA, HLCS, HLTF, HMCES, HMGCS1, HMGN1, HMOX2, HNF4A, HOXA13, HOXB3, HOXC13, HOXC6, HOXD10, HOXD12, HPCA, HRC, HRG, HRH1, HS1BP3, HSCB, HSD17B14, HSP90AB1, HSPA9, HTR1A, HTR3C, HTRA1, HUWE1, HVCN1, HYAL1, HYCC2, HYKK, IAPP, ICAM2, IFNAR2, IFNG, IFNLR1, IFT172, IFT25, IFT46, IGF1, IGFL4, IGSF6, IKZF4, IL13, IL13RA2, IL16, IL19, IL1A, IL22RA1, IL23A, IL2RB, IL40, IL5, IL5RA, ILDR1, ILF2, IMMP1L, IMPA1, IMPDH1, INCA1, INSL6, INSYN2B, IPCEF1, IQCE, IQSEC1, IRAG1, IRAG2, IRAK1BP1, IRGC, ISLR, ISM1, ITGA2B, ITGA8, ITGB4, ITGB5, ITIH5, ITM2A, ITPK1, ITPRID1, ITPRIP, IVD, JADE1, JAG1, JAM3, JMY, JPT1, JRKL, JTB, KANK1, KAT2B, KAT7, KBTBD4, KBTBD6, KBTBD7, KCNB2, KCNE1, KCNE2, KCNH1, KCNH7, KCNIP1, KCNIP4, KCNJ13, KCNJ18, KCNK5, KCNK6, KCNMB2, KCNQ2, KCNQ4, KDM1A, KDM2B, KDM4B, KHDC1, KIAA0319, KIR3DL2, KLC4, KLF17, KLHL11, KLHL23, KLHL3, KLHL31, KLHL32, KLK12, KLK13, KLK15, KLK4, KLRF2, KNSTRN, KPNA7, KRABD5, KRT12, KRT13, KRT222, KRT26, KRT39, KRTAP1-3, KRTAP10-10, KRTAP2-1, KRTAP2-2, KRTAP2-4, KRTAP24-1, KRTAP27-1, KRTAP4-3, KRTCAP3, KSR2, L3MBTL1, L3MBTL2, LAMA2, LAMB4, LAMC2, LAMC3, LAP3, LAS1L, LASP1, LATS2, LAX1, LBR, LCMT1, LDB2, LDHC, LETM1, LGALS12, LHX3, LHX8, LIFR, LIG4, LILRB2, LILRB4, LIMK2, LIMS1, LIMS2, LINGO4, LIPC, LLGL2, LMAN1, LMAN2L, LMBR1L, LMO3, LNX1, LPIN1, LRFN5, LRP2BP, LRP4, LRRC27, LRRC4C, LRRC52, LRRN2, LRRN4, LRTM2, LSM2, LSM3, LSMEM1, LTBR, LUC7L2, LY86, LYG1, LYZL6, MAB21L3, MACF1, MACIR, MAFF, MAGEA1, MAGED1, MAN1B1, MANBAL, MAP1LC3A, MAP1LC3B2, MAP1LC3C, MAP2, MAP3K13, MAP4, MAP4K1, MAP7D2, MAPK1, MARCO, MAS1L, MASP1, MAT2B, MATN3, MB21D2, MBD3L1, MBTD1, MCAM, MCHR1, MCTP2, MCTS2, MDM2, ME2, MEAF6, MED12, MED15, MED17, MED18, MED21, MED24, MED29, MED8, MED9, MEGF10, MEN1, MEOX2, METTL21C, METTL22, MFAP2, MFAP5, MFF, MFHAS1, MFN1, MGMT, MICU3, MID1, MIEF1, MIMS2, MINDY3, MISFA, MIXL1, MLEC, MLPH, MMP11, MMP19, MMP20, MMP26, MOB4, MOCS2, MOSPD3, MPC1L, MPP7, MPV17L2, MRGPRF, MRI1, MRM1, MRO, MRPL33, MRPL34, MRPL42, MRPS12, MRPS27, MRPS31, MRPS9, MSN, MSTN, MSX2, MTCL3, MTHFD2, MTIF3, MTMR12, MTMR9, MTOR, MTSS1, MTTP, MTUS1, MUSTN1, MXI1, MYCBP, MYH14, MYH7, MYO7B, MYOCD, MYOF, MYZAP, N4BP2L2, NAA38, NAA40, NAALAD2, NABP1, NANOG, NANP, NAPB, NBPF1, NDN, NDP, NDUFA2, NDUFA9, NDUFS1, NEBL, NECAB1, NEDD4L, NEFL, NEFM, NEIL1, NEK4, NETO2, NEUROD1, NEXMIF, NFAM1, NFKB2, NFKBIB, NFYC, NIPAL4, NIPSNAP2, NKIRAS2, NLRC3, NLRP13, NLRP3, NME5, NMS, NOG, NOL6, NOL9, NONO, NOP2, NOS1, NOS1AP, NOSTRIN, NOX5, NOXRED1, NPAS3, NPB, NPBWR1, NPS, NPY1R, NR1H3, NR2C2, NRCAM, NRG3, NRROS, NSD2, NSFL1C, NTRK3, NUBP1, NUDCD1, NUDT10, NUDT19, NUDT6, NUDT9, NUP35, NUP58, NUP93, NUS1, NXPH2, NXPH3, OBSL1, OC90, OCA2, OCEL1, OCIAD1, OCSTAMP, ODF2, OIT3, OLFM3, OPCML, OPN1LW, OPN4, OPTC, OR10AG1, OR10G3, OR10G4, OR13C3, OR13F1, OR14C36, OR1L6, OR1L8, OR2A14, OR2V2, OR4F15, OR4K1, OR4K13, OR51D1, OR52B6, OR52R1, OR5A1, OR5K4, OR5M11, OR5P2, OR6B2, OR6B3, OR6C6, OR6C76, OR6N2, OR6P1, OR7G2, OR8B4, OR8H2, OR9G1, ORC5, ORM2, OSBPL6, OSBPL9, OTUD3, OTUD7B, OXCT1, OXGR1, P2RY6, P4HA2, PABPC3, PACC1, PADI2, PADI3, PAIP1, PAK2, PALB2, PALM, PAMR1, PANK2, PANX3, PAPLN, PAPOLA, PAPSS1, PAPSS2, PARD3, PATE3, PATJ, PAX3, PAXBP1, PBXIP1, PC, PCARE, PCBP3, PCCA, PCDH12, PCDH17, PCDH18, PCDH8, PCDHB12, PCDHB16, PCDHB5, PCED1B, PCF11, PCGF6, PCSK5, PCTP, PDCD4, PDE4B, PDE4D, PDE4DIP, PDE6D, PDE6G, PDE8B, PDGFB, PDGFRA, PDHA1, PDHB, PDIA6, PDIK1L, PDLIM2, PDLIM7, PEAR1, PECAM1, PFKM, PGAM4, PGAM5, PGBDF, PGGHG, PGM1, PHACTR3, PHETA1, PHF14, PHF7, PHOSPHO1, PHOX2B, PIGZ, PIK3C2A, PIK3CB, PIK3CG, PIK3R5, PILRB, PIP4P2, PIP5K1B, PIP5K1C, PIP5KL1, PKHD1L1, PKLR, PKN2, PKP1, PKP3, PLA2G1B, PLA2G2D, PLA2G4C, PLA2G4E, PLA2R1, PLCB1, PLCH1, PLCH2, PLEK, PLEKHA3, PLEKHF2, PLEKHG5, PLEKHG7, PLEKHM3, PLEKHN1, PLGRKT, PLIN3, PLK1, PLPBP, PLPP3, PLSCR4, PLXNA4, PMS2, PNP, PNPLA1, PNPLA4, POGK, POGLUT1, POLDIP3, POLQ, POMP, POU2AF1, POU2F3, POU4F3, POU6F1, POU6F2, PPA2, PPARD, PPIB, PPIE, PPP1R12B, PPP2R2C, PPP2R5B, PPP2R5C, PPP3R2, PPP4C, PPP4R3A, PPY, PRAC2, PRDM11, PRDM13, PRDM15, PRELID3A, PRELP, PRKACB, PRKAR2B, PRKCZ, PRKD3, PRLR, PROK2, PRPSAP1, PRR29, PRR7, PRSS16, PRSS21, PRSS3, PRSS48, PRSS54, PRTG, PRTN3, PRX, PSAT1, PSMC1, PSMC6, PSME4, PTCD3, PTCHD4, PTDSS1, PTER, PTGDS, PTGER2, PTGFRN, PTGS1, PTHLH, PTPDC1, PTPRS, PTTG2, PUS1, PUS3, PWP2, PYGL, RAB21, RAB22A, RAB29, RAB31, RAB42, RAB44, RAB6A, RABIF, RAC1, RACGAP1, RAD17, RAD23B, RAD51D, RAD52, RAD9B, RAMAC, RAP1GAP, RAPGEF3, RAPGEF4, RASGEF1A, RASGEF1C, RASGRP1, RASGRP4, RBBP7, RBBP8NL, RBFA, RBFOX1, RBM28, RBM4B, RBM5, RBMS2, RBP7, RBSN, RCAN2, RCSD1, RD3, RDH12, RDH8, RELN, REP15, RETREG3, REXO1, RFLNA, RFPL4A, RFX2, RFX4, RGS3, RGS7, RGS9, RHEBL1, RHOBTB2, RHOD, RHOT1, RHOV, RIMKLA, RIMS1, RIMS4, RIOK3, RIPOR3, RLN3, RMP64, RNASE7, RNASEH2B, RNF114, RNF138, RNF144A, RNF146, RNF185, RNF187, RNF222, RNF4, RNF7, RNPEP, ROR2, RORA, RPAP1, RPL10A, RPL14, RPL22, RPL38, RPL39L, RPL6, RPL7A, RPRML, RPS14, RPS16, RPS6KB2, RRAGA, RRM2B, RTBDN, RTCB, RTL3, RTP4, RUFY2, RUNX1T1, RUVBL1, S100A14, SAC3D1, SACS, SAMD12, SARDH, SATB1, SATB2, SATL1, SAXO4, SBSN, SCAMP1, SCAMP4, SCAMP5, SCAND3, SCARF1, SCGB2A2, SCIN, SCMH1, SCML2, SCN3B, SCN4A, SEBOX, SEC14L1, SEC24B, SEC62, SEL1L, SELENOP, SELL, SEMA4G, SEMA7A, SENP2, SERPINB5, SERPINC1, SERPINE2, SERPINF1, SFTPB, SGCG, SGK2, SGSM1, SH2B1, SH2B2, SH2D1A, SH3BP2, SHC3, SHH, SHOC2, SHOX2, SHROOM4, SIGLEC14, SIGLEC7, SINHCAF, SIPA1L1, SIRT1, SIRT4, SIX3, SKIDA1, SLA, SLAMF9, SLC10A1, SLC11A2, SLC12A6, SLC12A8, SLC16A12, SLC17A1, SLC17A2, SLC18A1, SLC19A3, SLC1A6, SLC22A15, SLC25A2, SLC25A26, SLC25A30, SLC25A32, SLC25A41, SLC26A11, SLC27A2, SLC28A2, SLC2A6, SLC34A1, SLC35D2, SLC35D3, SLC35G6, SLC36A3, SLC37A4, SLC38A5, SLC38A6, SLC39A9, SLC41A1, SLC43A3, SLC47A1, SLC51B, SLC52A1, SLC5A11, SLC5A6, SLC6A5, SLC7A7, SLC8A1, SLCO5A1, SLFN12, SLIT3, SLITRK1, SLITRK5, SLU7, SMAD3, SMAP2, SMARCA4, SMG6, SMG8, SMIM10, SMIM19, SMPD4, SMTNL1, SMYD1, SMYD2, SNAP23, SND1, SNRNP200, SNX20, SNX31, SOCS4, SOD1, SOFU1, SORBS1, SORBS2, SORBS3, SORCS3, SOX14, SOX15, SOX5, SP140L, SP8, SP9, SPACA1, SPACA6, SPATA20, SPATA46, SPATS1, SPDEF, SPECC1, SPEG, SPG11, SPIN1, SPINT2, SPMIP10, SPN, SPPL2B, SPRED2, SPRR4, SPSB1, SPTB, SPTBN4, SPX, SRI, SRP19, SRRM1, SRRM3, SRRM5, SRSF10, SSUH2, SSX5, STAB2, STAM, STARD13, STAT3, STAT4, STK24, STMN2, STMP1, STON2, STRN, STX18, STX2, STXBP3, STYXL1, SUCLA2, SUMF2, SUN5, SUPV3L1, SV2A, SWAP70, SYAP1, SYBU, SYNE1, SYNE2, SYNGR1, SYNGR3, SYNPR, SYT16, SYT17, SYTL1, SYTL3, SZRD1, TAC4, TAF13, TAF3, TAMM41, TAOK3, TAS2R41, TAS2R5, TATDN1, TBC1D1, TBC1D25, TBC1D8B, TBCCD1, TBX21, TBX5, TCAF1, TCEA2, TCEAL5, TCF20, TCF4, TCHH, TCHP, TDRD10, TDRP, TEF, TET2, TEX47, TFAP2D, TGIF2, TGM2, TGM3, TGM5, TGM6, THBS2, THEMIS, THNSL2, THOC1, THPO, THRSP, TICRR, TIGIT, TIMM50, TIMP2, TIPIN, TIRAP, TKTL1, TKTL2, TLCD5, TLK1, TM2D1, TM4SF18, TMC4, TMEM101, TMEM114, TMEM14A, TMEM178B, TMEM196, TMEM219, TMEM230, TMEM245, TMEM25, TMEM263, TMEM39B, TMEM61, TMEM62, TMEM92, TMEM94, TMIE, TMPRSS9, TMTC4, TNFRSF1A, TNFRSF1B, TNFRSF8, TNKS, TNN, TNNT2, TOB2, TOGARAM2, TOX3, TP53INP2, TP63, TRAP1, TRAPPC9, TREH, TREML1, TREX1, TRIB3, TRIM13, TRIM40, TRIM61, TRIM7, TRIP13, TRIP4, TRMT9B, TRPC4, TRPC7, TRPM2, TRPM4, TRPM7, TRPV5, TRPV6, TSPAN33, TSPOAP1, TSSK2, TSSK6, TSTD2, TTC17, TTC36, TTC39B, TTLL11, TTN, TTPA, TTPAL, TTR, TUBA8, TULP3, TULP4, TXNL4A, TXNRD1, TYR, TYRP1, UACA, UBA52, UBE2E1, UBE2Q2, UBE2S, UBE2V1, UBE2V2, UBE3D, UBL7, UBN1, UBR5, UBXN2B, UCHL5, UCK1, UCMA, UCP1, UGP2, UGT1A9, UHMK1, UNC13D, UNC50, UNC80, UNC93B1, UNG, UNK, UPB1, USP17L2, USP35, USP39, USP44, USP6NL, VGLL4, VHLL, VN1R2, VPS4A, VRK1, VSIG1, VSIG8, VSTM2L, VWA1, WARS1, WDR13, WDR17, WDR19, WDR35, WDR45, WDR5B, WDR64, WDR93, WFDC10B, WFDC12, WFDC8, WIPF3, WNT5B, WWC1, WWP1, WWP2, XRCC2, YWHAE, ZBBX, ZBED4, ZBTB20, ZBTB3, ZC3H12D, ZC3H3, ZC3HC1, ZC4H2, ZCCHC10, ZCCHC8, ZDHHC13, ZDHHC19, ZFAND2B, ZFP37, ZFP42, ZFP69B, ZFP92, ZFTRAF1, ZFYVE19, ZIC4, ZMYM1, ZMYND11, ZMYND19, ZNF107, ZNF114, ZNF132, ZNF14, ZNF208, ZNF211, ZNF212, ZNF229, ZNF235, ZNF239, ZNF266, ZNF276, ZNF28, ZNF281, ZNF284, ZNF311, ZNF329, ZNF354B, ZNF366, ZNF37A, ZNF385B, ZNF385D, ZNF420, ZNF423, ZNF486, ZNF491, ZNF497, ZNF518A, ZNF518B, ZNF526, ZNF529, ZNF548, ZNF550, ZNF568, ZNF585A, ZNF586, ZNF605, ZNF611, ZNF615, ZNF622, ZNF644, ZNF668, ZNF669, ZNF69, ZNF707, ZNF718, ZNF727, ZNF740, ZNF771, ZNF778, ZNF783, ZNF790, ZNF793, ZNF804A, ZNF808, ZNF83, ZNF84, ZNF850, ZNF875, ZNF90, ZNRF2, ZRSR2, ZSCAN10, ZSCAN23, ZSCAN5B

Column: 1868-7083-6-18-S19.xlsx-S_18-Unnamed_1
Caption: The sequences of the primers utilized in this study are listed in Additional files **19**  Additional file 19: Table S18Analysis of aberrant methylation in pancreatic cancer by BSP and MSRE-qPCR  Click here for file
Genes (15): BUB3, CAVIN3, CIRBP, DLX2, EMX1, EN1, EOMES, NPR3, PENK, PRDM14, PROC, SOX1, TBX15, VSTM2B, ZNF729

Column: 1868-7083-6-18-S15.xlsx-S_14-Additional_File_15_Table_S14_MSP_validation_of_20_targets_in_clinical_samples_and_cell_lines
Caption: shown in Figure 2B. The DMRs in the promoter regions of TRADD, AGAP2, and FAM1**15**  Additional file 15: Table S14MSP validation of 20 targets in clinical samples and cell lines  Click here for file
Genes (17): ADAMTS20, ADCY8, AGAP2, CNMD, DLX4, ELAVL2, IRX1, PENK, PEX5L, PITX2, SIM2, TBX5, TCAF1, TFAP2C, TRADD, TRPC6, VSX1

Column: 1868-7083-6-18-S12.xlsx-S_11-Unnamed_3
Caption: categories (Table 2). We determined that 668 hypermethylated genes in PC tissue (Additional file **12**)  Additional file 12: Table S11PC-related hypermethylated CGI in gene promoters  Click here for file
Genes (552): A4GALT, ABCB4, ABCC8, ACAN, ACSS3, ACTR3C, ADAM33, ADAMTS12, ADAMTS18, ADAMTS2, ADAMTS3, ADAP2, ADCY1, ADCYAP1R1, ADD2, ADGRL4, ADPRH, AEBP2, AGBL4, AIP, ALPL, AMN, AMOT, AMPH, ANKLE1, ANKRD33B, ANKRD34C, ANKRD45, ANKS1B, ANOS1, AP3B2, AP5B1, APC2, APCDD1L, ARHGAP4, ARL9, ARMC2, ARPP21, ASCL1, ASCL2, ASCL4, ASTN1, ATP6V0C, B3GAT1, B4GALNT1, BANK1, BASP1, BCAT1, BCOR, BDNF, BEND6, BMPER, BNIP3L, BRINP2, BRME1, C12orf42, C14orf39, C1QL1, C1QL2, C1orf21, C1orf87, CABLES1, CACNA1A, CACNB2, CADM2, CBLN2, CBX7, CC2D1A, CCDC136, CCDC169, CCDC169-SOHLH2, CCDC181, CCDC60, CCND2, CD38, CD70, CD8A, CDH11, CDH13, CDH4, CDH7, CDK5R2, CELF2, CELF4, CERS4, CHAT, CHDH, CHGA, CHRNB4, CHST15, CITED1, CLVS2, CNGA3, CNR1, CNTN4, CNTNAP2, COL12A1, COL6A5, COL9A1, CPLX1, CPLX2, CRHBP, CRMP1, CRYGD, CSMD1, CUX2, CXCL14, CXCL5, CXCL6, DAB1, DBX2, DCHS1, DDX3X, DISP3, DKK2, DKK3, DLX1, DLX2, DLX5, DMRT1, DNER, DNM3, DOCK2, DOK6, DPYSL4, DPYSL5, DTNA, DUOX1, DUOXA1, DUOXA2, DUSP9, DYNC1H1, EBF2, EDIL3, EEF1AKMT1, EGFL6, EGR2, EHD3, EIF4E1B, EMILIN2, EMILIN3, EML1, EN2, EPB41L3, EPHA7, ETNK2, EYA4, FADS2, FAM43B, FBXL7, FEZF2, FGF12, FGF4, FIGNL1, FLI1, FLT1, FLT4, FOXB2, FOXD3, FOXE1, FOXF1, FOXI3, FOXO4, FRZB, G0S2, G3BP1, GABRA5, GABRB3, GAD1, GAS2, GAS7, GATA2, GATM, GCGR, GCM2, GFI1, GFRA2, GIPC1, GJA4, GJC1, GLB1L3, GLDC, GLI3, GLS2, GLT1D1, GLUD2, GMPR, GNB4, GNG4, GPC6, GPR150, GPR180, GPR88, GRIA2, GRIA4, GRIN2B, GRP, GSC2, GSX1, GYG2, H2AC25, H2BC26, H2BC3, H3C12, H3C3, H3C8, H4C4, HAND1, HAS3, HCFC1, HCK, HECW1, HELT, HERC5, HMX1, HMX2, HMX3, HOPX, HOXA11, HOXB5, HOXC11, HOXC12, HOXC4, HOXC5, HOXC6, HOXC9, HOXD1, HOXD8, HPCAL4, HS3ST3B1, HS6ST3, HSPBP1, HTR1B, HTRA1, ID4, IL17RB, INSM2, IRAK3, IRF4, IRF8, ISL1, ISLR2, ISM1, JAM3, JPH3, KCNA4, KCNC2, KCNC3, KCND2, KCNE1, KCNH5, KCNJ12, KCNJ3, KCNN2, KCNQ5, KCNS3, KCTD8, KDR, KIAA1217, KIAA1755, KIF5C, KIRREL3, LAMA1, LAMB1, LAMP5, LAPTM4B, LHFPL3, LHX2, LHX9, LOXL2, LRCH2, LRFN5, LRIF1, LRRC34, LRRC38, LRRC3B, LRRC55, LRRC61, LTK, LUZP2, MAFA, MAGI2, MAPT, MATK, MCHR2, MED14, MFAP3L, MKX, MLPH, MMP2, MMP23B, MOGAT3, MRPL36, MSC, MTERF1, MX1, NALCN, NCCRP1, NDUFS6, NECAB1, NETO1, NEUROG3, NFU1, NID2, NKAIN4, NKD2, NKX2-1, NKX3-2, NLGN4X, NODAL, NOL4, NPAS2, NPFFR2, NPTX2, NPY, NPY1R, NPY2R, NRSN1, NSUN7, NTF3, NTRK3, NUDT11, OCA2, OLIG3, ONECUT1, OPRM1, OTOP1, OTX2, PALM, PAQR9, PARP15, PAX2, PAX3, PCDH10, PCDHA8, PCDHB11, PCDHB13, PCDHGB4, PCDHGB5, PCDHGB7, PCSK2, PDE10A, PDE3A, PDE4B, PDE4C, PDE8B, PDGFRA, PDSS2, PDZRN3, PDZRN4, PEAR1, PGR, PHACTR3, PKIA, PLA2G7, PLD5, PLIN2, PLPPR1, PLPPR5, PLXDC2, PLXNA4, POM121L2, POU3F2, POU3F3, POU6F2, PPIL6, PPM1N, PPP1R16B, PRAC1, PRAC2, PRDM5, PRMT8, PRR16, PTCH2, PTGFR, PTH2, PTPN14, PTPN5, PTPRJ, PTPRN, PTPRT, PUF60, PYDC1, QRFPR, RAI2, RASGRF1, RASIP1, RASSF1, RAX, RBBP7, REPS2, RET, RGPD3, RGPD4, RGS20, RIBC1, RIMS2, RNF150, ROBO1, RPL28, RPRM, RPS6KA6, RRAD, RSPH1, RSPO1, RSPO4, RTKN, RTN2, RUBCNL, RUNX1T1, SALL3, SAMD3, SARM1, SCAND3, SCARF2, SDR42E1, SEMA4F, SEMA6A, SEMA6D, SFRP2, SGCB, SH3KBP1, SHANK3, SHD, SHISA3, SHISA7, SHISAL2B, SHROOM2, SIX6, SLC24A4, SLC26A4, SLC2A2, SLC32A1, SLC5A5, SLC60A1, SLC6A20, SLC6A5, SLC9A3, SLCO4C1, SLIT1, SMC1A, SMIM11, SMIM15, SMPD2, SNAP25, SNCB, SNTG2, SOWAHB, SOX21, SPEG, SPON1, SPSB4, ST6GALNAC5, ST8SIA4, STC2, STMP1, SUPT7L, SV2C, SYCP2L, SYN3, SYNDIG1, SYNJ2, SYPL2, SYT6, SYT9, TAC1, TACR1, TAFA5, TBCD, TBL1X, TBR1, TBX1, TBX18, TBX2, TCEAL1, TCEAL3, TCEAL4, TCERG1L, TCF15, TFAP2A, TFAP2B, THBD, TIGD7, TIMP2, TLX1, TLX2, TMEM132E, TMEM176A, TMEM176B, TMEM187, TMEM196, TMEM200A, TMEM238, TMEM47, TMEM74B, TMTC1, TNFRSF8, TOX2, TRAM1L1, TRPA1, TSHZ3, TSPAN13, TSPAN2, TTYH2, TUNAR, TXNDC5, TXNRD1, UBE2E2, UCHL1, UCK1, ULBP1, UNC13A, UNC5A, UNCX, UTF1, VAT1L, VGLL2, VIPR2, VPS13D, VSNL1, VTN, VWCE, VWDE, WNT3A, WNT5A, ZDBF2, ZFP28, ZFP82, ZNF132, ZNF141, ZNF177, ZNF211, ZNF215, ZNF264, ZNF287, ZNF331, ZNF354A, ZNF382, ZNF415, ZNF43, ZNF470, ZNF529, ZNF549, ZNF583, ZNF703, ZNF729, ZNF75A, ZNF783, ZNF793, ZNF804B, ZNF814, ZYG11A
